Gene lists read by software from the paper's tables and supplementary files (Rummagene). Names were converted to human gene symbols, whatever the organism studied; row order is not kept.

Genes (20): ADH1C ADH5 AKR1B10 AKR7A2 ALDH1A1 DPEP1 EPHX1 EPHX2 GGT5 GSTM1 GSTM2 GSTM4 MAOA NNMT NQO2 PTGS1 UGDH UGP2 UGT1A9 UGT2B17
Column: ijms-26-12116.nxml-Table_2-Probe_Set_ID

Genes (18): ABCA8 ABCD3 ABCG2 SLC12A2 SLC25A15 SLC25A32 SLC25A4 SLC25A5 SLC29A2 SLC2A3 SLC35A1 SLC5A1 SLC5A6 SLC6A14 SLC7A5 SLCO1B3 SLCO4A1 TAP1
Column: ijms-26-12116.nxml-Table_3-Gene_Symbol

Genes (5): AHR CPB2 E2F1 E2F6 PRB3
Column: ijms-26-12116.nxml-Table_4-Gene_Symbol

Genes (8): ADH1C ADH5 AKR7A2 ALDH1A1 EPHX2 GGT5 MAOA PTGS1
Column: ijms-26-12116.nxml-Table_5-CC_vs_CC

Genes (9): ADH1C ADH5 AHCY AKR7A2 ALDH1A1 DPEP1 EPHX2 GGT5 MAOA
Column: ijms-26-12116.nxml-Table_5-AC_vs_AC

Genes (7): ADH1C ADH5 AHCY DPEP1 EPHX1 MAOA PTGS1
Column: ijms-26-12116.nxml-Table_5-Unnamed_5

Genes (6): ADH5 AHCY AHR EPHX1 GGT5 MAOA
Column: ijms-26-12116.nxml-Table_5-Unnamed_7

Genes (6): ADH5 EPHX1 EPHX2 GGT5 MAOA PTGS1
Column: ijms-26-12116.nxml-Table_5-Unnamed_10

Genes (6): GSTM1 GSTM2 NNMT NQO2 UGDH UGT1A9
Column: ijms-26-12116.nxml-Table_6-CC_vs_CC

Genes (7): GSTM1 GSTM2 GSTM4 UGDH UGP2 UGT1A9 UGT2B17
Column: ijms-26-12116.nxml-Table_6-AC_vs_AC

Genes (9): GSTM2 GSTM4 GSTP1 NNMT NQO2 UGDH UGP2 UGT1A9 UGT2B17
Column: ijms-26-12116.nxml-Table_6-Unnamed_5

Genes (5): GSTM4 NNMT NQO2 UGDH UGT2B17
Column: ijms-26-12116.nxml-Table_6-Unnamed_7

Genes (14): ABCA8 ABCD3 ABCG2 SLC12A2 SLC25A15 SLC25A4 SLC25A5 SLC29A2 SLC2A3 SLC5A1 SLC5A6 SLC6A14 SLC7A5 TAP1
Column: ijms-26-12116.nxml-Table_7-CC_vs_CC

Genes (14): ABCA8 ABCD3 ABCG2 SLC12A2 SLC25A15 SLC25A4 SLC25A5 SLC29A2 SLC35A1 SLC5A1 SLC5A6 SLC7A5 SLCO1B3 SLCO4A1
Column: ijms-26-12116.nxml-Table_7-AC_vs_AC

Genes (13): ABCA8 ABCD3 ABCG2 SLC12A2 SLC25A15 SLC25A4 SLC25A5 SLC29A2 SLC35A1 SLC5A1 SLC6A14 SLC7A5 SLCO1B3
Column: ijms-26-12116.nxml-Table_7-Unnamed_5

Genes (9): ABCA8 ABCD3 SLC25A15 SLC2A3 SLC35A1 SLC5A1 SLC6A14 SLCO1B3 SLCO4A1
Column: ijms-26-12116.nxml-Table_7-Unnamed_7

Genes (15): ABCA8 ABCD3 ABCG2 SLC12A2 SLC25A15 SLC25A5 SLC29A2 SLC2A3 SLC35A1 SLC5A1 SLC5A6 SLC6A14 SLC7A5 SLCO4A1 TAP1
Column: ijms-26-12116.nxml-Table_7-Unnamed_10

Genes (13): ABCA8 ABCD3 ABCG2 SLC25A15 SLC25A32 SLC25A4 SLC25A5 SLC29A2 SLC35A1 SLC5A1 SLC6A14 SLC7A5 SLCO4A1
Column: ijms-26-12116.nxml-Table_7-Unnamed_12

Paper: PMC12733395
